Paper: PMC12496225
Source: Rummagene, which extracts columns of genes from supplementary tables. Genes are given as human symbols even where the study used another organism, and not in the table's order.

Column: PRP2-13-e70176-s001.pdf-3-CYP
Genes (5): CYP1A2 CYP2C19 CYP2C9 CYP2D6 CYP3A4
